Paper: PMC11345569 (part 1 of 2)
Source: Rummagene, which extracts columns of genes from supplementary tables. Genes are given as human symbols even where the study used another organism, and not in the table's order.

Column: mmc4.xlsx-Sheet1-Unnamed_12
Genes (1719): ABCA4, ABCB1, ABCB11, ABCB7, ABCC10, ABCC8, ABCG2, ABHD3, ABLIM1, ACBD5, ACCSL, ACER2, ACKR4, ACR, ACSL4, ACSS3, ACTL7A, ACTN2, ACTR1A, ACTR3B, ACYP2, ADA, ADAMTS18, ADAMTS19, ADAMTSL3, ADAP2, ADAR, ADCK2, ADCY7, ADCYAP1R1, ADD3, ADGRD1, ADGRG2, ADGRG7, ADHFE1, ADIPOR2, ADNP2, ADRA1D, AFAP1, AFF2, AFG3L2, AFTPH, AGA, AGAP1, AGBL1, AGBL3, AGBL4, AGK, AGL, AGPAT5, AGR2, AGR3, AGTPBP1, AGTR1, AHRR, AIG1, AK3, AKAP12, ALAD, ALDH18A1, ALDH1A2, ALKBH8, ALMS1, ALX4, AMOT, AMY2A, ANAPC4, ANGEL1, ANGPTL1, ANK2, ANK3, ANKDD1A, ANKIB1, ANKRD13C, ANKRD29, ANKRD46, ANKRD6, ANKRD61, ANKS1B, ANO1, ANO2, ANTXR1, AP1S2, AP3D1, AP4B1, AP4E1, APBB2, APC, APOH, APOOL, ARAP2, ARHGAP18, ARHGAP21, ARHGAP22, ARHGAP24, ARHGAP28, ARHGAP29, ARHGAP40, ARHGAP6, ARHGAP8, ARHGEF10L, ARHGEF7, ARID1A, ARL3, ARMC3, ARNT2, ARPP19, ARRDC1, ARRDC5, ASAH1, ASB11, ASB14, ASB15, ASB5, ASCL1, ASF1A, ASIC1, ASPA, ATE1, ATF3, ATIC, ATMIN, ATN1, ATP10D, ATP11B, ATP11C, ATP2A2, ATP2B1, ATP2C1, ATP6AP2, ATP6V0D2, ATP6V1C2, ATP8A1, ATP8A2, ATRN, ATRX, ATXN2, ATXN7, ATXN7L1, AUH, AUTS2, AVL9, AXDND1, B3GLCT, B3GNT5, B4GALT1, BAG2, BCAR3, BCAS3, BCHE, BCL11A, BCL2L11, BCL2L14, BCO2, BDKRB1, BDNF, BEGAIN, BICD1, BICRAL, BLCAP, BLNK, BMP2K, BMP3, BNC2, BOLL, BRCA1, BRD1, BRD2, BRIP1, BRPF3, BTBD8, BTLA, BUB1B, C11orf24, C11orf91, C12orf75, C14orf180, C1D, C1QTNF9, C1R, C22orf39, C2CD5, C4A, CAB39L, CACNA1C, CACNA1D, CACNA1H, CADM1, CADM2, CADPS2, CALB1, CAMK2G, CAMK4, CAMKK2, CAND2, CAPS2, CARF, CASC3, CASD1, CASP8, CASQ2, CASR, CAST, CASZ1, CAV3, CAVIN2, CBLL1, CCDC102B, CCDC110, CCDC12, CCDC138, CCDC169, CCDC175, CCDC181, CCDC3, CCDC59, CCDC93, CCL4, CCNA1, CCNDBP1, CCNL2, CCNT2, CCNY, CCP110, CCR2, CCR9, CCT2, CCT8, CD163, CD2, CD200, CD200R1, CD226, CD24, CD247, CDC27, CDC40, CDC42SE2, CDCA4, CDH1, CDH12, CDH17, CDH18, CDH19, CDH22, CDH6, CDH8, CDH9, CDHR3, CDKL5, CDKN1B, CDKN2C, CDYL, CELF4, CELSR3, CEMIP2, CENPK, CENPQ, CEP126, CEP162, CEP170, CEP250, CEP83, CEP85, CEP85L, CER1, CERKL, CERS3, CERS4, CERT1, CFAP251, CFAP44, CFAP92, CFAP99, CFL2, CGAS, CHAC2, CHAT, CHD9, CHERP, CHGA, CHORDC1, CHRDL1, CHRM5, CHST2, CHST9, CIAO3, CIB2, CIMIP5, CKAP2, CLASP1, CLASP2, CLCA1, CLEC3B, CLIP4, CLMN, CLMP, CLSPN, CLSTN1, CLSTN2, CLTRN, CMAS, CMTM4, CMTM6, CNDP1, CNGA1, CNIH3, CNOT11, CNOT4, CNTD1, CNTFR, CNTLN, CNTN6, COBL, COBLL1, COL12A1, COL21A1, COL22A1, COL4A3, COL9A1, COLEC12, COLQ, COMMD2, COMMD8, COMT, COX16, CPEB3, CPNE3, CPO, CPPED1, CRACD, CRBN, CREB3L1, CREBL2, CREM, CRTC1, CSDC2, CSNK1A1, CSRP3, CTBP1, CTNNBIP1, CTXN2, CUBN, CUL4B, CUL5, CWC25, CYBB, CYP26A1, CYP2U1, CYP7A1, CYRIA, CYRIB, CYSLTR1, DAAM1, DAAM2, DACH2, DAGLB, DAP, DCAF4, DCP1A, DCPH1, DCTD, DCUN1D3, DCUN1D5, DDI2, DDRGK1, DDX28, DDX43, DDX60, DENND1B, DENND2A, DEPDC7, DESI2, DGKB, DGKH, DHRS12, DHRS7C, DHX33, DHX57, DICER1, DIO3, DKK2, DLC1, DLG1, DLG2, DLGAP2, DLX4, DLX6, DMBX1, DMRTA2, DNAAF11, DNAAF5, DNAH11, DNAJB12, DNAJC15, DNAJC2, DOCK1, DOCK10, DOCK4, DOCK9, DOK7, DOLPP1, DOP1A, DPP4, DPT, DPY19L1, DPYSL2, DPYSL4, DRD5, DSC1, DSCAM, DSEL, DST, DTNA, DTNB, DTX3L, DUSP28, DYNLT3, DZIP1, DZIP1L, E2F3, EBF1, ECHDC1, EDAR, EDEM3, EDNRA, EDRF1, EEA1, EFCAB7, EFL1, EFR3B, EGF, EHD4, EHF, EIF3E, EIF3F, EIF3J, EIF4E2, EIF4ENIF1, ELF2, ELFN1, ELMO1, ELOVL4, ELOVL6, ELOVL7, EMILIN2, EMSY, ENAH, ENC1, ENKD1, ENO4, ENPP3, EOLA2, EPB42, EPGN, EPHA6, EPN2, EPN3, EPS15L1, ERBB4, ERCC3, ERCC4, ERCC6L2, ERICH3, ERN1, ESRRB, ETNK1, ETV4, EVC2, EVI5, EVX1, EXOG, EXOSC10, EXPH5, EXTL3, EYA1, EYA2, EYA4, EYS, F2, FADD, FAM124B, FAM13C, FAM149A, FAM151B, FAM169A, FAM174A, FAM177A1, FAM193A, FAM217B, FAM240A, FANCD2OS, FANCF, FAP, FAR2, FASLG, FAT3, FAT4, FBLN1, FBLN2, FBN3, FBXL17, FBXO15, FBXO22, FBXO38, FBXO42, FBXO7, FBXW8, FEM1B, FEZ2, FGD4, FGF12, FGF14, FGF16, FGF23, FGF5, FGF6, FGF9, FGFBP1, FGFBP2, FGFR2, FGG, FGGY, FHL3, FHL5, FIGNL1, FLI1, FMNL1, FMNL2, FMR1, FN3K, FN3KRP, FNDC3A, FNDC3B, FOXF2, FOXN4, FOXO3, FOXP1, FRG1, FRMD4A, FRS2, FRY, FRYL, FSHR, FUBP3, FUNDC1, FYN, FZD3, G2E3, G6PC2, GABRB2, GABRD, GABRR3, GALC, GALNT1, GAPVD1, GAREM1, GAREM2, GARNL3, GATA5, GATAD1, GBA3, GBX2, GCFC2, GCG, GCLM, GCNA, GCNT3, GCNT7, GDAP1, GDF2, GDPD2, GDPD5, GEMIN2, GEN1, GFER, GFRA1, GFRAL, GIGYF2, GINM1, GJA5, GJA8, GJC1, GJD4, GKAP1, GKN2, GLG1, GLIPR2, GLP2R, GLRA1, GLRB, GMEB2, GNA14, GNAL, GNB1L, GNE, GNG10, GNG2, GNG4, GNPAT, GOLPH3L, GPATCH2, GPATCH3, GPBP1, GPBP1L1, GPC2, GPC5, GPD1L, GPHB5, GPM6A, GPR132, GPR146, GPR21, GPR37, GPR55, GPR65, GPSM2, GRAMD1B, GRAMD1C, GRAMD2B, GRB14, GRHL3, GRIA3, GRIA4, GRID1, GRID2, GRIFIN, GRIN3A, GRIP1, GRIP2, GRM3, GRM7, GRSF1, GSDMA, GSG1L2, GSTA3, GSX1, GTF2A2, GTF2E1, GUCA1C, GUCD1, GUCY1A1, GUF1, GYG2, H2AZ1, HACD1, HAND1, HAPLN1, HAUS1, HCLS1, HCRTR2, HDAC4, HDAC9, HDLBP, HEBP2, HECW1, HELZ, HEMGN, HENMT1, HEPACAM2, HES1, HESX1, HEXB, HEYL, HGD, HIC2, HIPK3, HIVEP1, HMGN3, HMX1, HMX3, HNF1B, HNRNPAB, HOMER3, HOXA11, HOXB3, HOXB7, HOXC12, HOXC8, HPCAL1, HPGDS, HPS3, HS1BP3, HS3ST1, HSD17B12, HSD3B1, HSDL1, HSP90B1, HSPA12A, HSPH1, HTATSF1, HTR1B, HTR1E, HUS1, HYCC2, ID2, IDNK, IFI27L2, IGBP1, IGSF11, IKBKB, IKZF2, IL15, IL18RAP, IL1R1, IL1R2, IL2, IL20RA, IL21, IL22, IL22RA2, IL36R, ILDR1, IMMT, IMPG2, INIP, INPP4A, INSR, INTS10, INTS7, IP6K1, IPCEF1, IRX3, ITGA11, ITGA6, ITGBL1, ITPKA, ITPR1, ITSN2, IVNS1ABP, JAK1, JAKMIP1, JMJD4, JPT1, KALRN, KANK1, KATNAL1, KCNA6, KCND3, KCNE1, KCNG2, KCNH5, KCNIP1, KCNIP4, KCNJ15, KCNJ16, KCNK12, KCNK15, KCNK4, KCNK9, KCNS2, KCNS3, KCTD1, KCTD12, KCTD18, KCTD8, KDM8, KHDC4, KIAA0825, KIAA1549, KIF11, KIF16B, KIF1B, KIF2B, KIF6, KLF3, KLF7, KLHL21, KLHL26, KLHL29, KLHL32, KLHL41, KLHL5, KMT2E, KMT5B, KNL1, KPNA3, KRT6A, KSR1, KYNU, L3MBTL3, L3MBTL4, LACTB2, LACTBL1, LANCL1, LANCL2, LAP3, LARP1B, LARP4B, LAT2, LBX1, LCT, LCTL, LDLRAD3, LDLRAD4, LFNG, LGI2, LGSN, LHFPL2, LHFPL6, LHPP, LHX3, LIMK2, LIMS1, LIN28B, LMBRD1, LMO2, LMO3, LMO7, LNPEP, LNPK, LNX1, LOXHD1, LPAR1, LPCAT1, LPIN1, LPIN2, LRBA, LRP1B, LRP2, LRRC18, LRRC32, LRRC4C, LRRFIP1, LRRN2, LSM10, LSM11, LSM8, LXN, LY86, LY96, LYPD6B, LYPLA2, LYPLAL1, LYRM4, LZIC, MADD, MAFA, MAGI2, MAGT1, MALRD1, MANEA, MANSC4, MAP2K4, MAP3K13, MAP3K2, MAP3K20, MAP3K21, MAP3K4, MAP4K3, MAPK11, MAPK6, MAPKAP1, MAPKAPK5, MARCKS, MARCKSL1, MASP2, MAST2, MB21D2, MBL2, MBNL1, MBNL2, MBP, MC2R, MC4R, MC5R, MCF2L, MCIDAS, MCMBP, MCOLN3, MDM4, MED28, MEP1B, METTL18, METTL21A, METTL4, METTL9, MGAT5B, MGST2, MIA2, MIA3, MIB2, MID1IP1, MINAR2, MINDY3, MITF, MLF2, MLH1, MLIP, MLLT10, MLLT3, MMD, MME, MMP1, MMP13, MMP2, MMRN1, MMS22L, MNS1, MOB2, MOCOS, MOG, MORC3, MOS, MPHOSPH10, MPP7, MPPE1, MPPED2, MRPL23, MRPL37, MRPL42, MRPS30, MSANTD1, MSANTD4, MSI2, MTCL2, MTG2, MTIF3, MTMR1, MTMR2, MTMR3, MTR, MTUS1, MVB12A, MYCBP, MYH10, MYL1, MYL10, MYLK3, MYLK4, MYO1D, MYO3A, MYO6, MYOM2, MYRFL, MYRIP, MYT1L, N4BP2L1, NAA20, NAALAD2, NADK, NAF1, NALF1, NASP, NAV2, NAV3, NBEAL1, NBN, NCAPG, NCKAP1, NCOA2, NCOA7, NCOR1, NDNF, NDST2, NDUFA9, NDUFAF5, NDUFB5, NDUFV3, NECAB1, NEFM, NEIL2, NEK10, NEK11, NEK4, NELFA, NEUROD6, NEUROG3, NF1, NFAT5, NFATC3, NFIB, NFKB1, NFKBIZ, NHSL1, NIPA2, NIPAL3, NKX3-2, NLN, NME8, NMNAT2, NMNAT3, NMRK1, NMS, NOAZFP, NOG, NOP58, NOTCH2, NOVA1, NOX3, NOX4, NPBWR1, NPL, NPPC, NPS, NPTX2, NPY2R, NR1H3, NR4A3, NRCAM, NRIP1, NRSN1, NRXN1, NSG2, NSL1, NSMAF, NTF3, NTM, NUBP1, NUCB2, NUDT12, NUDT2, NUDT3, NUMB, NUP107, NUP42, NXN, NXPH3, NXT2, NYAP2, OAT, OBI1, OCRL, OLAH, OMG, OPN3, OPN5, OR5AP2, ORAI1, ORC1, OSBPL11, OSBPL8, OSBPL9, OSGIN1, OSR1, OSTN, OTUD7A, OTX1, OVCH2, P2RX2, P2RY14, PACRG, PACSIN2, PALLD, PALMD, PAN3, PANK1, PAPLN, PAPPA, PARD3B, PARVA, PARVG, PASD1, PAX3, PAXIP1, PCDH19, PCDH20, PCDHA4, PCGF3, PCGF5, PCLO, PCYOX1, PCYT1B, PDCD10, PDE1C, PDE4B, PDE4D, PDE7B, PDE8A, PDGFA, PDGFB, PDGFD, PDHX, PDIA3, PDP1, PDPK1, PDSS1, PDZD2, PDZRN3, PDZRN4, PEAK3, PEDS1, PELI1, PEX11A, PFN4, PGBD5, PGGT1B, PGPEP1L, PGR, PHACTR1, PHACTR3, PHEX, PHF10, PHF2, PHF21B, PHF6, PHIP, PHLDA1, PHLPP1, PHTF1, PHYHIPL, PI16, PID1, PIEZO2, PIK3C3, PIK3CG, PIK3R1, PIK3R4, PIP5K1B, PITPNC1, PKIB, PKP4, PLA1A, PLA2G4F, PLA2R1, PLCB4, PLEKHA5, PLEKHF2, PLEKHG7, PLG, PLN, PLPP1, PLPPR4, PLPPR5, PLS3, PLXNA1, PMCH, PMEPA1, PMFBP1, PMPCB, PNISR, PNLDC1, PNLIP, PNOC, POGZ, POLE, POLR2K, POLR3F, POMT1, POU6F2, PPA2, PPARA, PPARGC1A, PPEF1, PPFIA2, PPFIBP1, PPFIBP2, PPIC, PPIG, PPM1H, PPP1R13B, PPP1R1C, PPP1R21, PPP1R3D, PPP2R2C, PPP2R3B, PPP2R5E, PPP4R4, PPP6R3, PRDM1, PRDM8, PRICKLE1, PRICKLE2, PRKAA1, PRKACB, PRKAG2, PRKAR2A, PRKCD, PRKG2, PRL, PRLHR, PRLR, PRMT8, PROM1, PRRG1, PRSS12, PRTG, PSCA, PSIP1, PSME4, PSMG1, PTDSS2, PTGER3, PTPDC1, PTPN2, PTPN21, PTPN3, PTPRB, PTPRC, PTPRR, PUDP, PURA, PXDC1, PXYLP1, PYROXD1, QRFPR, QRSL1, QTMAN, RAB11FIP4, RAB30, RAB31, RAB3GAP2, RAB3IP, RAB41, RAB43, RAB5A, RAB8A, RABGAP1L, RAD18, RAD21L1, RAD51, RAD51AP1, RAD51B, RAD54B, RAI14, RALBP1, RAP1GAP, RAP1GDS1, RAPGEF2, RAPGEF4, RARB, RASA2, RASGEF1A, RASGEF1B, RASSF3, RASSF6, RBBP8, RBFA, RBFOX1, RBFOX2, RBM15B, RBM47, RBMS3, RBPJ, RBPMS2, RBSN, RC3H1, RC3H2, RCAN1, RCAN3, RCC1L, RCHY1, RCOR3, RDH8, RDX, REEP2, REEP3, RELCH, RESF1, REV1, RFC3, RFLNB, RFX2, RGN, RGS12, RGS3, RGS6, RHBDL3, RHOBTB2, RHOH, RHPN2, RIC8B, RILPL2, RIMBP2, RIMS2, RIPK1, RIPOR2, RIPPLY2, RITA1, RNF145, RNF149, RNF170, RNF182, RNF185, RNF186, RNF20, RNF212, RNF220, RO60, ROBO1, ROCK1, RP1, RP1L1, RPE, RPF1, RPGR, RPS6KA6, RPS7, RPTOR, RRBP1, RRN3, RRP15, RTKN2, RTN4IP1, RTTN, RUBCNL, RUNDC3B, RUNX1T1, RUNX2, RWDD1, RWDD3, RXFP1, RXYLT1, SACK1D, SACM1L, SAMD12, SASH1, SASS6, SATB1, SAXO6, SBF2, SBNO2, SCAPER, SCEL, SCN11A, SCN1A, SCN2A, SCN3A, SCN5A, SCN9A, SCRN1, SCUBE2, SDHD, SDR16C5, SEC14L5, SEC16A, SEC24D, SEM1, SEMA3D, SEMA5B, SEMA6D, SERPINA10, SERPINF1, SERPINI1, SERTAD2, SEZ6L, SFI1, SFR1, SFT2D2, SFTPA1, SFXN4, SGCD, SGCE, SGCG, SGCZ, SGMS1, SGO1, SH2D1A, SH3BGR, SH3BGRL, SH3D19, SH3TC2, SH3YL1, SHANK2, SHISA8, SHISAL1, SHLD2, SHOX, SI, SIAH1, SIAH3, SIK2, SINHCAF, SKAP2, SKI, SKIDA1, SKOR1, SKP1, SLAIN2, SLC12A4, SLC15A2, SLC15A5, SLC16A12, SLC16A14, SLC17A9, SLC1A7, SLC22A3, SLC24A4, SLC25A48, SLC26A1, SLC30A6, SLC31A1, SLC32A1, SLC34A2, SLC35A1, SLC35D4, SLC35E3, SLC35F2, SLC35G1, SLC38A1, SLC38A2, SLC44A3, SLC45A2, SLC46A2, SLC4A7, SLC5A10, SLC5A3, SLC67A1, SLC6A1, SLC6A15, SLC6A5, SLC7A1, SLCO1A2, SLCO1B3, SLMAP, SMARCA2, SMARCB1, SMG1, SMKR1, SMLR1, SMNDC1, SMOC1, SMOX, SMTNL2, SMURF1, SMURF2, SMYD3, SNN, SNPH, SNTG1, SNTG2, SNX13, SNX14, SNX2, SNX25, SNX6, SOD3, SORBS1, SORBS2, SORCS1, SOS2, SOX18, SOX5, SPAM1, SPATA13, SPATA6, SPATA7, SPATS2, SPATS2L, SPEF2, SPEN, SPICE1, SPNS3, SPON2, SPP2, SPSB1, SPTAN1, SPTBN1, SPTLC1, SPX, SRGAP2, SRPK1, SRPX, SRSF3, SSPN, SSTR5, ST14, ST18, ST3GAL1, ST3GAL6, ST6GALNAC5, ST7, STAT6, STEAP4, STK11IP, STK3, STK32C, STK39, STKLD1, STMN2, STMN3, STN1, STOX2, STX7, STXBP5, STYK1, SULT2B1, SULT4A1, SUN1, SUSD2, SVIL, SVOPL, SYCP3, SYN2, SYN3, SYNE1, SYNPR, TAAR1, TAB1, TACR3, TAF2, TAF3, TAFA2, TAFA5, TAMM41, TANC1, TAPT1, TAS1R3, TAS2R40, TATDN1, TBC1D12, TBCEL, TBCK, TBL1X, TBX19, TBX2, TBX3, TCF12, TCF7L2, TCFL5, TCP11L1, TCTN2, TCTN3, TDO2, TDP1, TEC, TENT2, TEX2, TEX9, TFAP2D, TFDP1, TFEC, TFPI, TGFBR2, THOC7, THRB, THSD7B, TIAM1, TIGAR, TJP1, TKT, TLE1, TLK2, TMA16, TMA7, TMCC1, TMCC3, TMEFF2, TMEM108, TMEM114, TMEM115, TMEM126A, TMEM129, TMEM132B, TMEM132C, TMEM132D, TMEM165, TMEM168, TMEM177, TMEM182, TMEM184B, TMEM184C, TMEM200C, TMEM255B, TMEM26, TMEM263, TMEM266, TMEM267, TMEM47, TMEM65, TMEM74, TMEM80, TMEM86A, TMPRSS11D, TMPRSS11F, TMPRSS12, TMSB15B, TNFAIP6, TNFRSF19, TNFRSF4, TNFRSF8, TNFSF13B, TNNI3K, TNNT3, TNS3, TOR1AIP1, TOX, TOX3, TP53I3, TP63, TPCN1, TPO, TPTE2, TRAF5, TRAK1, TRIM2, TRIM55, TRIM66, TRIM67, TRIP11, TRPC7, TRPM1, TRPM8, TSC1, TSEN2, TSHB, TSHZ2, TSHZ3, TSPAN13, TSPAN18, TSPAN4, TTBK2, TTC1, TTC17, TTC3, TTC33, TTC39A, TTC39B, TTC6, TTC7B, TTC8, TTLL7, TTLL9, TTPA, TUB, TUBGCP6, TULP4, TUT4, TWF1, TYW5, UBA2, UBAC2, UBAP1, UBE2D3, UBE2L3, UBTF, UBXN2A, UBXN2B, UGT1A1, UGT8, UMAD1, UNC13B, UNC79, UNC93A, UNCX, UNKL, UPB1, UPP1, URI1, USH1C, USH2A, USP3, USP38, USP42, USP54, VAMP2, VASH2, VCAM1, VDAC3, VEZT, VGLL1, VGLL4, VIP, VMO1, VMP1, VPS13D, VPS26C, VPS36, VSNL1, VSX2, VWA8, WAPL, WASF1, WBP2, WDFY2, WDR17, WDR19, WDR37, WDR76, WDR89, WIPI1, WNT3A, WNT5B, WNT6, WNT9B, WTAP, WWOX, XPO1, YBX3, YWHAQ, YWHAZ, ZBED4, ZBTB1, ZBTB21, ZBTB42, ZBTB49, ZC3H12C, ZC3H13, ZC3H7B, ZC4H2, ZCCHC2, ZDHHC13, ZDHHC23, ZER1, ZFAND1, ZFAND4, ZFC3H1, ZFP64, ZFPM2, ZFYVE1, ZFYVE28, ZFYVE9, ZGPAT, ZHX2, ZMYND11, ZMYND8, ZNF106, ZNF236, ZNF384, ZNF385B, ZNF423, ZNF438, ZNF536, ZNF618, ZNF654, ZNF704, ZNF800, ZNF827, ZZZ3

Column: mmc5.xlsx-Sheet1-Unnamed_1
Genes (195): ABCA4, ACOXL, ACYP2, ADAMTSL5, AGBL1, AIMP1, ALPK2, ANO6, ANTXR1, AQR, ARHGAP40, ARHGEF28, ARID5B, ASB1, ATP11C, ATP13A3, BARD1, BCAR3, BCAS3, BMP8A, C11orf24, C1QL1, CALCOCO1, CAMK2G, CAV2, CCDC59, CCDC8, CDH1, CDH13, CDH9, CELF2, CHRM3, CLINT1, CLSTN2, COL19A1, COLQ, CPD, CRACD, CRYZL1, CTPS1, CYB5R5, CYP26A1, DAB2, DDX1, DGKB, DIRAS2, DNM3, DOK7, DTD1, DTNA, EFL1, EGFL6, EMP1, EOLA2, ERCC1, EZR, FAM174A, FAM20A, FAM89A, FBLN1, FBXO48, FHL5, FLT3, FOXP2, FZD7, GABRB2, GABRD, GAS2, GFER, GJA1, GNAZ, GNE, GPR68, GRB14, GUF1, HELT, HIPK3, HMG20A, HPS3, HS6ST1, HYCC2, IL12B, IL1R2, INPP4B, IRX4, JPH2, KCNA6, KCNK6, KIF16B, KIZ, KRT20, KSR1, LEF1, LHX3, LOX, LRRC4C, LRRTM2, MACROD1, MAP3K2, MBNL1, MCMBP, MECOM, MICAL3, MMP2, MPZ, MTDH, MTIF3, MVB12B, MYH9, N4BP1, NAV2, NCKAP1, NCOA1, NNT, NR5A2, NRXN1, NXT1, OLIG3, ORAI1, PBX1, PDE1C, PDHA1, PGS1, PHACTR3, PIK3R1, PKN2, PLA2G4F, PLPP7, POU6F2, PRDM11, PRKAG2, PRR5L, PTER, PURA, PVR, RAB3GAP2, RAG1, RAPGEF4, RAVER2, RFLNB, RNF20, RNPC3, RPL29, RRBP1, RUNX2, RYBP, SDC2, SEC14L5, SERPINA12, SH2B1, SH3D19, SIPA1L2, SLC1A2, SLC39A10, SLC67A1, SLC6A15, SLC7A1, SMPD3, SNX25, SOCS7, SPOCK2, ST3GAL3, STEAP3, STK3, SVIL, SVIP, TAF3, TANK, TBX20, TGIF1, TJAP1, TMEM115, TMEM170B, TMEM86A, TNC, TNS3, TNS4, TPX2, TRIM2, TRPM3, TTC8, TTLL5, UBE2V1, UNCX, USP20, VCAN, VPS37C, VWA8, WDR89, WLS, YKT6, ZBTB49, ZDHHC17, ZMIZ1, ZNF236

Column: mmc5.xlsx-Sheet1-Unnamed_2
Genes (207): ABCB1, ABCC8, ADAMTS18, AGBL3, ANKRD13C, ANO7, APBB2, ARAF, ARID1A, ARL15, ASB13, ATP1A2, ATP2C1, AXIN2, BASP1, BCAT1, BCHE, BCL2L11, BMPER, C11orf91, C1QL3, C4A, CALD1, CAMK4, CBFB, CCDC81, CCDC93, CD244, CDH12, CDH20, CDHR3, CENPF, CFAP44, CFAP92, CHRNA1, CIBAR2, CLN8, CMAS, COL1A1, COMMD8, COQ8A, CPEB2, CTRB1, CYBB, CYLC2, DAAM1, DAB2IP, DEAF1, DGKH, DISC1, DNAAF11, DOLPP1, DTL, DYNLT3, EFR3B, EGFLAM, EN1, EPB42, ERGIC1, F13A1, FBLN2, FCHSD2, FIGNL1, FLACC1, FMN1, FOXQ1, G0S2, GABRR3, GALC, GATA2, GFRAL, GJA10, GNG10, GNG7, GPRC5C, GRIA4, GYG2, H2AZ2, HEMK2, HERC1, HMGA2, HSBP1, HSD17B12, IFI44, IL13RA2, IL36R, INPP5A, ISL1, JUN, KCNG2, KCNN2, KIF2B, KLF11, KRT23, KYNU, LEKR1, LIMK2, LOXL1, LRRTM3, MAF, MAP3K20, MBNL2, MCOLN3, MED13, MICAL3, MINDY3, MREG, MTMR1, MTMR10, MYL12B, NBEAL1, NCOA2, NDFIP1, NECTIN1, NEUROD1, NIBAN1, NIPA2, NOAZFP, NOBOX, NRBF2, NSMAF, OMD, OMG, OSBPL8, P2RX2, PACRGL, PBX3, PDE4B, PDK3, PHF10, PHF14, PKNOX2, PLA2R1, PLEKHF2, PLK2, PPA2, PPARG, PRDM2, PRKAR2A, PRRC1, PTGER4, PXDC1, PXYLP1, RABGAP1L, RAG2, RASA2, RB1CC1, RFX2, RGS10, RNF212, ROBO2, RPL3, RRP15, RWDD1, S1PR3, SDC4, SEC16A, SERPINA5, SH2B2, SH3TC2, SIRPA, SLC1A3, SLC22A3, SLC39A11, SLC6A5, SLC8A1, SLMAP, SMTNL1, SORCS3, SPNS3, SPRED1, ST3GAL4, STK24, STK32C, STN1, SWAP70, SYN3, TAMM41, TAOK1, TBXAS1, TEX9, TGM2, TJP2, TMEM126A, TMEM236, TMPRSS11D, TNFAIP3, TOB2, TOX, TRAF6, TRIM55, TRPS1, TTLL9, TTN, UBE2V2, UNKL, USP24, VEGFA, VPS4A, WAPL, WNT16, WWOX, YBX3, YPEL4, ZC3H12C, ZDHHC5, ZMYND12

Column: mmc5.xlsx-Sheet1-Unnamed_3
Genes (209): ABCB11, ACCSL, ACSL1, ADAMTS19, ADCY8, AGBL4, AKAP11, AMELX, ANKRD29, ANP32A, ARF4, ARHGAP18, ARL3, ARL4A, ASCC2, ATP1A4, ATP6V0D2, BATF3, BCKDHB, BCL11A, BDNF, BMPR1B, C1QTNF3, CALM1, CAMKK2, CBLN4, CCDC83, CCNA1, CD28, CDH17, CDH3, CDKL5, CENPO, CFAP99, CHST3, CLNS1A, CMTM4, COL1A2, COMT, CPEB4, CSE1L, CTSB, CYLD, CYP2U1, CYRIB, DAAM2, DACT1, DHRS12, DKK1, DNPEP, DOP1A, DTWD1, DZIP1L, EEF1AKMT1, EGF, EGFR, ENHO, EPGN, ERICH1, F2RL3, FAM13C, FAM25C, FBN3, FCRLB, FLI1, FMNL3, FREM2, GALNT1, GARNL3, GATA6, GIGYF2, GJD2, GNG2, GNPDA1, GRAMD4, GRID1, H2AZ1, HERC4, HIVEP1, HMGB2, HSD17B3, HSP90B1, IFIT1, IKZF2, IL17A, IL20RA, INPP5D, ISLR, JADE2, JUND, KCNH5, KCNQ4, KLF12, KLF3, KRT80, L3MBTL3, LEP, LIMS1, LPAR3, LRRN2, LSG1, MACROH2A2, MAGEB4, MAP3K21, MC2R, MED13L, MICAL2, MMS22L, MRPL13, MTMR2, MTNR1B, MYL4, NABP1, NBN, NCOA7, NDRG1, NELFCD, NEUROD2, NIPAL3, NOC3L, NRG1, NTF3, OBI1, ONECUT2, OPN3, OSR1, P2RY14, PAG1, PCCB, PDE4D, PDK4, PHF2, PLA2G12B, PLCB4, PLEKHG7, PLN, PLOD2, PPARGC1B, PPEF1, PRDX4, PRKCD, PRRC2B, PTGFR, PWP1, PXYLP1, RAD18, RALGAPA2, RASGEF1A, RBM15, RELCH, RETREG1, RGN, RHOA, ROBO3, RPL30, RTKN2, RWDD3, SDCBP, SEC24D, SERPINA9, SH2D4A, SH3YL1, SIRT1, SLC1A4, SLC24A4, SLC39A12, SLC9A9, SLCO1A2, SMARCA2, SMUG1, SOD3, SORL1, SPON2, SPRED2, ST3GAL5, STK32B, STK39, SYDE2, SYNPR, TANC1, TARBP1, TCF21, TFAP2D, TK1, TMEM129, TMEM183A, TMPRSS11F, TNFRSF11B, TOE1, TOX3, TRAM2, TRIM66, TSC22D1, TSLIG3B, TTPA, TUBA1A, UBE3A, UPB1, USP25, VEPH1, VPS8, WASF1, WNT7B, YWHAH, YWHAQ, ZC3H13, ZDHHC7, ZNF384, ZNFX1

Column: mmc5.xlsx-Sheet1-Unnamed_4
Genes (207): ACSL3, ACTL7A, ADAP2, ADGRL1, ADM, AGL, AKAP13, AMFR, ANKRD46, ANXA1, ARF6, ARHGAP21, ARL4C, ARMC3, ASF1B, ATP1B1, ATP6V1C2, AZIN1, BAZ1A, BCL10, BCL2L14, BEGAIN, BMS1, C12orf75, CALHM5, CALML3, CAND2, CBR4, CCDC88C, CCNDBP1, CD300A, CDH18, CDH7, CDKN1B, CEP152, CHAC2, CHST7, CNDP1, COL24A1, COX16, CPNE2, CSF1, CTSO, CYP20A1, CYP7A1, DAD1, DAP, DENND2B, DHRS7C, DKK3, DNTTIP2, DPY19L1, DUSP29, E2F6, EBF1, EGLN3, EHD4, ENKUR, EPHA6, ERP27, F3, FAM13A, FAM149A, FAN1, FBXO15, FDFT1, FMNL1, FRMD5, G6PC3, GAPVD1, GBE1, GBX2, GLIPR1, GNPAT, GNRHR, GRB10, GRID2, H3-3B, HACD1, HGF, HMGCLL1, HSF2, HSPA12A, IFITM2, IFT38, IL15, IL22, INPP5J, ISLR2, JUP, KCNIP1, KCNT2, KIAA1549, KLF13, KLF7, KRTAP1-5, L3MBTL4, LIF, LIN28B, LSM10, LSM14A, MAGI1, MAP4K3, MAST4, MED30, MID1, MITF, MOB2, MRPL33, MTCL2, MTMR3, MTPN, MYLK2, NCOR1, NDST1, NEFM, NEMF, NFE2L3, NOD2, NRP1, NSG2, NTM, ODF1, OPN5, OPTC, PACRG, PAK1, PALLD, PCDH1, PDE7B, PDLIM1, PHF21B, PHGDH, PLA2G4A, PLEKHA5, PLPP1, PLXDC2, PPFIA1, PPFIA2, PRKG2, PRRT4, PTGIS, PTGR3, PWWP2B, PYROXD1, RAD54B, RALGPS1, RASSF3, RBM24, RGS12, RHOB, RIPOR2, RNF220, ROBO4, RPL5, RUNX1T1, RXFP1, SAA4, SAXO6, SEM1, SH3BP4, SHANK2, SIRT5, SLC20A1, SLC25A48, SLC39A8, SLCO1B3, SLCO3A1, SMYD1, SMYD3, SORT1, SPP2, SPRY2, STK36, STKLD1, SYF2, TAPT1, TARM1, TBCK, TCF4, TFDP1, THAP1, TLCD2, TMEM132D, TMEM196, TMPRSS12, TNFRSF12A, TOM1L1, TRIM67, TRIP11, TSC22D2, TUB, TUBA1C, UBIAD1, URAD, URI1, USP27X, VGLL2, VSIG4, WBP2, WRN, YWHAZ, ZC3H7B, ZEB1, ZFP36L1, ZNF385B, ZNHIT3

Column: mmc5.xlsx-Sheet1-Unnamed_5
Genes (202): ABCB7, ACTA1, ACTN2, ADAR, ADGRL2, ADORA2A, AGR2, AMPD3, ANKRD6, ANXA11, ARGLU1, ARHGAP24, ARL5A, ASPH, ATP2B4, ATP8A1, BAZ2B, BCL6, BCO2, BICD1, BOD1, CAPS2, CCDC89, CCNL2, CD300LB, CDH19, CDK12, CDKN2C, CEP41, CEP57L1, CHAT, CIDEA, CLVS1, CNGA1, COL25A1, COX20, CPEB3, CPNE7, CSF2, CTTNBP2NL, CYP26B1, CYSLTR1, DAG1, DCPH1, DENND1A, DENND1B, DHX33, DLG3, DOCK5, DPYSL2, DUSP1, EDEM3, EHD3, EHF, ENPEP, EPN2, ERRFI1, FAM13B, FAM151B, FANCC, FAR2, FBXO22, FECH, FMNL2, FN1, FRMD6, GABBR2, GAREM1, GBP2, GDPD2, GINM1, GLIS1, GOLPH3L, GORAB, GREM1, GRIFIN, HAND1, HHAT, HMX1, HNRNPA1, HSFY2, HSPH1, IL19, IL2, IL22RA2, INPPL1, ISM1, KCNIP4, KCTD14, KLF14, KLHL41, KLHL5, KRTAP5-2, LACTB2, LIFR, LMNTD1, LSM11, LSM3, MAL, MAPK11, MAT2A, MDM4, MEF2C, MLH1, MOCOS, MRPL36, MRTFA, MTR, MTSS1, MYL11, NANOS1, NDNF, NDST3, NEK11, NFIL3, NKX3-2, NOL4, NRP2, NUBP1, ODF2L, PACSIN2, PAK3, PALM2AKAP2, PALMD, PCDH15, PDE8A, PDLIM3, PEX2, PHF6, PHLDA2, PLAC8, PLG, PLPPR4, PMP2, PPFIBP2, PPIF, PRKACA, PRLHR, PRRX1, PTGS1, QRFPR, RAI14, RALY, RASSF6, RBM46, RESF1, RHBDL3, RHOBTB1, RO60, ROBO1, ROCK2, RPP30, SACM1L, SAE1, SAMD12, SDCCAG8, SEMA5B, SH3GLB1, SHISA8, SKAP1, SLC22A23, SLC26A1, SLC41A3, SLFN12, SMARCB1, SNAI1, SNN, SOX11, SPRY4, SPSB1, ST6GALNAC1, STK38L, STMN3, TARS1, TAS1R3, TCF12, TCF7, TFEC, THBD, TLE4, TMEM165, TMEM215, TMSB15B, TNFRSF14, TOMM20, TRAPPC10, TRPM1, TUBB6, TUBGCP6, UBP1, USH1C, USP29, VGLL3, VSTM2A, WSB1, ZBBX, ZBTB42, ZC4H2, ZEB2, ZFP36L2, ZNG1A, ZNHIT6

Column: mmc5.xlsx-Sheet1-Unnamed_6
Genes (207): AAGAB, ABCC10, ACTA2, ADA, ADCK2, ADGRL3, ADPGK, AGTPBP1, AKAP6, ANAPC1, ANKRD61, ANXA5, ARHGAP1, ARHGAP29, ARL6IP5, ARPP19, ASTN1, ATP5MG, ATP8A2, B3GALNT1, BCO1, BNC2, BPGM, C14orf180, CAMK1G, CARF, CBX3, CCDC9, CCNT2, CD44, CDC50B, CDK14, CDYL, CELF4, CEP68, CHD9, CITED2, CNIH3, COL3A1, CPNE3, CPNE8, CSGALNACT1, CTXN3, DACH2, DAPK2, DENND3, DHX57, DKK2, DLGAP1, DOCK8, DPYSL4, DUSP10, ECSCR, EEA1, EHMT1, EIF3E, ENPP1, EPN3, ERV3-1, FA2H, FAM169A, FANK1, FAT3, FBXO38, FEM1C, FMR1, FNBP1, FRMD8, GABRE, GAREM2, GC, GFRA1, GJA5, GLIS3, GOT1, GPATCH2, GRIA1, GRIN3A, HAAO, HAPLN1, HIBADH, HMX3, HNRNPA3, HSP90AA1, HTATSF1, IFNB1, IL1B, IL21, ILDR1, INSIG2, ISX, KBTBD11, KCNJ15, KCTD3, KLF4, KTN1, LACTBL1, LDLRAD3, LIN7C, LSM4, LSM8, MALL, MAPK6, MATN2, MED28, MEIS1, MMD, MOG, MRPL39, MRTFB, MTREX, MTTP, MVB12A, MYO10, NANOS3, NDST2, NDST4, NF1, NFYC, NOS1, NSMCE2, NUCB2, ORMDL3, PALM3, PAN3, PAPPA, PCDH18, PDGFA, PDPN, PHLDA1, PHTF2, PIEZO2, PLAT, PLPPR5, PLS3, PMP22, PPIC, PPM1A, PRKAG3, PRLR, PRRX2, PTGS2, QKI, QRSL1, RALYL, RAPGEF2, RBFA, RBMS1, RHOBTB2, RICTOR, ROCK1, ROPN1, RPP38, SAMD4A, SASH1, SAXO2, SBF2, SEC11C, SERPINA10, SERPINE1, SH3PXD2A, SHISAL1, SHOX, SLC23A2, SLC30A6, SLC45A1, SLIT2, SMG1, SNAPC3, SNX6, SORCS1, SOX14, SPSB4, SPTAN1, ST6GALNAC4, STMN4, STN1, SYNM, TAS2R40, TCF7L2, TFEC, TFPI, THBS1, TLN1, TMEM168, TNFAIP6, TOP2B, TRB, TRPC7, TSEN2, TSLP, TUBD1, TUT4, TWF1, UBR3, USP3, USP34, VIM, VWC2, WDFY2, WTIP, ZBTB10, ZCCHC2, ZFAND3, ZFP37, ZNF423, ZNRF1
